Gene lists read by software from the paper's tables and supplementary files (Rummagene). Names were converted to human gene symbols, whatever the organism studied; row order is not kept.

Genes (5): GAPDH, HSPA1A, DNMT1, GPX4, SLC7A11
Column: 12917_2025_Article_4587.nxml-Table_2-Gene

Paper: PMC11909900
